Paper: PMC5940770 (part 22 of 49)
Gene lists read by software from the paper's tables and supplementary files (Rummagene). Names were converted to human gene symbols, whatever the organism studied; row order is not kept.

Column: 41598_2018_25357_MOESM4_ESM.xlsx-Pathway_database-Unnamed_103
Caption: we queried the induced DE genes in the MSigDB database32. Nine of the top 1**5**  Supplementary table 5
Genes (374): SMARCAL1 INTS5 STX12 GPR18 MTF1 POLR3GL CD3D TAF4 INSL5 NEO1 CHRNA4 ERP44 PDE8B CRYAB NLGN1 RYR2 TP53 PICALM POLE LTA4H SLC6A4 F2R INHA CCL2 KCNMB2 PPARGC1B DYRK1B GNG11 MS4A2 HPD JAK1 EOMES ALMS1 WASF2 PGK1 POLR2L PSMD9 SLK PRKCE TYK2 LAMP2 CXCR2 HNF1A TCEAL1 PSMC4 MYLK2 MARK2 SCN1B TCIRG1 RPA4 PTPN6 SRGN SSH2 HK1 SRGAP2 KLK8 RPL7 NLRP12 CRYAA CSTF1 CX3CL1 ITPR3 CYP3A4 NDUFB5 PSMA2 PHB1 FGF21 MAPRE1 EMD CSF2RA TOR1A ERN2 JAZF1 GNLY KIF1B CREBL2 CILK1 CENPF WNT9B PRLHR MMP12 PARVG ATXN2 HSP90B1 PLRG1 EIF3J PAH PRKCB FXR1 CASP10 SFN NEK6 GNAL RTP1 PSMC3 PLG SMAD4 TAF4B HRH3 NOTCH2 EDN3 MAP3K3 MAGED1 SMARCA5 ITGA6 DMD MSH2 SRP68 CYP11A1 IL10 AP1G2 IL1R1 CASR STC1 PGLYRP1 COL4A3 SRSF6 NDUFA13 DDIT3 CAMKK2 CYP39A1 MCM5 GTF2H1 SORT1 TRAF6 EP300 CXCL1 KATNB1 NLRC4 MED17 LHB SF3A3 IQSEC2 MRPL3 RPL6 PRPF8 MIPEP ARHGEF7 NPEPPS KCNK3 POLR2F HERPUD1 RAF1 UGT1A9 SRC CDK1 CAPN3 ASH1L PAPSS1 MAD2L2 SLC26A4 SON PTAFR AP3M1 FPR2 MME ATP8B1 CNP KIF3B GH2 PTPRD RASGRP3 NCK1 CLTC IDH3B EGR4 PRKAR2B KCNMB4 GGA3 UBA52 TUSC3 HTT EGFR CCKBR GBA2 LGALS4 SDC4 NVL RPS6KA2 BMP4 CASP8 NDUFS7 H2AC18 EIF5A CFAP20 CENPE HCLS1 CHUK NUP107 SQSTM1 SLC31A2 IL20 UBE2L3 ATP7B HRAS MARK4 RPS27A GNAQ DYNC1H1 MCCC2 NME2 ATP6V0C TF LTK CTDSP2 DEFB132 BMPR1A RGS14 SOS2 PSME2 EIF2S3 SF3B6 TRAF7 MKNK2 CNGB1 GJD3 F2 GNG13 RPL30 CDKN2D NDUFA7 CPN1 LARGE1 IRAG2 VCP NAGPA NOL3 RPS11 UFD1 PTPRN2 TESC XCR1 GH1 RTP4 THBS4 CUL3 BCAP31 SORBS1 FOXH1 SHH BRCA1 UBE2D4 PPP1R3D SCN4B SLC18A1 TLR2 ONECUT2 HTR3B LECT2 MRPL52 DYNC1I1 NEU3 PRKAR1B TGIF1 KCNQ1 FASTK ELF3 CYSLTR1 HNF4A RAPGEF4 TRNT1 MNAT1 EPHB2 GNAZ IFI6 MCHR1 TAF1L CYP4F2 SOCS1 POLR1G SOD1 FOXO3 MANEA ROBO2 RPA2 PTHLH THY1 POLL FOXN3 CXCL16 FSCN2 ELAVL2 DCTN1 GSS OR1D2 CXCL3 RPL38 PRKACG NKRF MAP3K6 BRD7 TAF8 GNG7 CRHR1 CARTPT SUPT4H1 GJA5 WRNIP1 OR1L8 OR2L13 MMP8 TERF2 IL1A CXCL8 B4GALT4 NR2C2 NCAPH FMO3 E2F1 PLAC1 PFKM CHD3 LIMK1 TRIM27 MED20 ERGIC2 PRKX SIVA1 PPP1R10 SYNRG COX15 SERPINH1 BAG4 SEMA3C NF1 DMGDH KCNQ2 DRAP1 LAMC2 MAP4K1 PSMD1 EPHA5 CROCC LPAR2 VPS37D LIPF NUP62 HDAC2 FOXE3 PAWR H1-1 MAPK8IP3 DGKD RPL28 TLR6 EDF1 SMG6 NOD1 U2AF2 DUSP2 HAO2 PSMD4 SYTL1 NNT ILF3 BSND MINK1 CEBPG STAG3 TIMM9 PHAX LMAN2L BCOR GLRA1 PPP2CA HSP90AA1 CERT1 FCN2 P2RY4 ART1 RAP1B SCO2 CD36 SNW1

Column: 41598_2018_25357_MOESM4_ESM.xlsx-Pathway_database-Unnamed_104
Caption: we queried the induced DE genes in the MSigDB database32. Nine of the top 1**5**  Supplementary table 5
Genes (367): ELF1 PSMC4 HIPK3 CREB1 RTN4 NFASC MCM7 MAPK8IP1 NAPSA CD3G FABP7 C1GALT1 SUN2 SDHA ATP8B3 TAOK2 PICK1 BRDT AP3S1 GNAS DDX25 IGF1R HTR1A RTP2 THEM4 HSPA1A NDUFB6 CYP11B2 EFNA1 ALOX12 TBX5 PTGER1 POLE2 PTBP1 TSGA10 MAFF NOX5 DYNC1I2 HVCN1 PVR MRPL55 STAM RPL7A SPHK1 GKAP1 SCN2A TAC1 PTGDR2 MMP13 RAMP1 SRC TCF25 RYR3 COG1 RCVRN KCNN1 CHRNA7 PRKN CXCL2 NKX2-5 GATAD2A LBR ARID1A HES6 PTPRO LEP PSMD5 TRIM13 ERGIC3 CD55 F2R NDUFA8 GH2 EMG1 F2RL2 TLR3 MAP4K2 PRLR BCAR1 FOXH1 RPA3 SGSH SUMO1 RPS27A LIMK2 INTS6 SCG5 EPGN CYSLTR2 EIF3K MAPT DEFB134 CENPF PSEN1 MAP3K7 UBE2E1 CEBPG SF3B2 FOLH1 SOCS3 NUP88 KISS1 CECR2 KCNJ10 LIPG PRKAR2A SUPT5H PHB2 JMY LTBP4 CARD11 KCNQ2 RPS12 KCNMB2 B4GALT7 GPC1 KALRN SRGAP3 CXCL12 E2F6 CXCR3 NOX1 PDE9A TPD52 CASP8AP2 IL2 LAT HDAC1 SRSF7 CHD4 DYRK2 CSTF2 CUL4A BRCA2 MOV10L1 ATXN3 SLC26A6 EIF3A EPAS1 CCL23 EHF HK2 FOXP3 RAPGEF1 EBF1 IL22RA2 PSMA3 LRP1B MAP3K11 MCFD2 KIF4A LPAR3 FGF22 STUB1 MPST MPG NCK2 MYLK3 MAP2K1 BAG5 NPM1 UBA52 SLC18A2 PRPF6 MRPS7 ID3 DUSP22 SLC34A3 XRN2 OLA1 RPS6KA3 SMC1A KCNK4 MMP9 DMPK EID1 CLCF1 MXD1 SLC11A1 COX4I1 RBP2 CREBZF CYP7B1 H1-6 H2AC19 PGD INHBA SOX30 RPL31 DMP1 MAP4K5 TGFB2 PDX1 EPHB2 GJC1 SEMA3D GNG2 EID2 TRPS1 GLRA2 NOTCH2 SPRED1 ETNK1 UBE2N PEPD IQSEC3 PSMC5 MED21 CCL14 COL4A4 MAST1 RPS13 PLG WASF3 TAF7 NLRP2 AP1S1 PRKCA KCNMB3 BMPR1A DNAJA3 ELANE NECAB3 CASP3 CRYAB FST TPP2 CNTN4 MSH3 DCTN2 SKP1 SLC6A5 FRS2 IDUA TYMP PRKAR1A NEU4 KRT7 MAP3K20 HGD POM121 BMPR1B NDUFS8 PPP2R5B MED18 GHR PSME4 NELFA ITGA7 PGLYRP2 CTSB PLCE1 GNG3 KCNQ3 SNRNP200 MTNR1A SORBS2 MKNK1 CPT1A TERF2IP SYT13 JAK2 PRKCG CSF2RB KIF20B ZNF675 PGK2 ATP6V0E1 LRPPRC CILK1 CD4 FXN TMPRSS3 NR2F1 GOPC ATP12A OR2L2 GOLT1B TAF5 CARTPT PPP2CB NLRP1 PML TEC CYP4F3 FOXO1 SRSF1 RGS16 TNP1 EREG OR1M1 STAG3 FOXK2 NOP2 STX6 CHD1 D2HGDH STEAP2 HMGCR NLRC4 IL1R2 CRISP1 GSTZ1 NF2 GBGT1 RPL29 NUP133 SNX6 MXI1 HNF1B CTTN RAPGEF3 TMED4 WWTR1 TFRC TARDBP SYTL2 GNAO1 SEC11A POLQ CSTA PCGF6 POLR3H RPS6KB2 HOXB13 PTPRF PSMD10 PSME1 NAE1 TP53 BCR MON2 ATXN1 NDC80 CXCL5 FES GNG8 CDK5 NOX4 SURF6 CAV1 EEA1 ART3 BTBD1 CD40LG PDLIM5 HSP90AB1 LAMC3 CASP9 ING4 PPT1 MAP1S UBE2T RPL39 SCN5A PAX8 CDKN3 POLR2G SHROOM2 CREBBP HSD17B11 PAPSS2 OR1D5 UPF3B IL6 NOLC1 ETS1

Column: 41598_2018_25357_MOESM4_ESM.xlsx-Pathway_database-Unnamed_105
Caption: we queried the induced DE genes in the MSigDB database32. Nine of the top 1**5**  Supplementary table 5
Genes (354): TIMELESS SCN11A PRKAR1B BACE1 CHMP1A RPL3 AVP TP63 GPX3 FOXK2 TAX1BP1 SEMA3E LMTK2 KCNJ12 TAF5 DYRK3 COG2 HACL1 GPR55 FGF23 BAX IGFBP3 HMGCR EPHB6 DCTN3 GATM CHRNB2 ATP1A1 SF3B3 EID1 SEC11C KIF5A SVOP PTGER2 MRE11 ERP29 INHA HGS MSH2 OCRL DSPP EPAS1 SLC39A2 SYCP1 CPT1B EFNA2 TPT1 GJD3 TLN1 ASGR1 SDHB FOXN1 SP1 PKNOX1 UBE2V2 IL17F POLR2H RGS2 RAMP2 PSG1 SMC1B SHROOM4 LTB4R2 CGREF1 MTNR1B ITCH SEC23IP NPY CASP4 GNAZ HEY1 PDCD4 ERCC1 TSPY1 RTN4RL1 GABARAP PSMC6 SUPT16H PRKAR2B MDM4 PSMA4 PPP2CA PKD2 TF PRPF4 SPACA3 PPP2R2A TRIM38 TRPS1 NUP153 UCHL1 MGAT1 MAN1A1 CSF3R NUP98 STARD13 FSHR CD40LG NPM2 MKNK2 AP3S2 MAFG HSD17B2 MAP1S BICD1 CRISP2 RFC1 SPTA1 EXOSC10 HSD17B14 PPP2R1A FGR PIF1 NLRP12 MRPS12 PREB ITGA8 ARL2BP ORM1 HK3 KISS1R KIF23 LPL TGIF1 CD52 PSMG4 CBL JUNB PCBD2 EIF3B AURKA NR0B1 PTK2B GNGT1 TESK2 NEK2 BCL10 PPARD MARK1 MXD4 ILF3 NPM1 FOXO3 SRSF10 RPL3L PPP1R15A CRTAM SKP2 TAF8 GHRL NELFA IFNL1 KCNQ3 TFR2 CYP4F8 MGMT IRAK3 SYTL1 EIF4A1 MINK1 FTH1 RPL7 CFL1 CCND1 TLR9 SLC26A7 CEP250 TRPV4 F2RL1 CBLC SLC25A31 OR2L3 COCH TMEM101 BUB1 BMX HSPA1B ELF2 KCNN3 ACKR1 WASL SCN7A TCF3 SCARF1 DUSP6 CUL1 CSTF3 TLR4 RASA1 SHTN1 SPRED2 MMP14 COX4I2 ORAI1 CYP19A1 NCSTN EREG PGLS SET DOK2 POLR3K TAF9 PPP1CC AP2S1 BABAM2 CD47 HDAC10 NLGN1 MED22 SHC1 SYVN1 SLC6A6 PDIA3 USP1 NRP1 ID4 HRH1 TSPO RAPGEF4 FARP2 CYCS RUNX2 PTPRG GPAA1 F11R HK1 CASP14 LCK COL5A2 NUAK2 DEFB135 CCL3L3 NDUFA9 CUL5 UBE2E2 CTSB KISS1 SRSF9 KCNMB3 KCNMB4 GNAQ PFAS MED21 GNG3 GHR EGFR POMC SPINK5 NOS1 CARM1 CTAG2 RPS27A EDA STAM2 UGCG MAP3K9 LDLRAP1 MAPK8IP2 MAP3K12 MRC1 ATP8B4 CREG1 DARS1 SCN2B MYH9 GLA MSH6 GHRHR LTBP2 CXCL13 STX16 PRKCD F2RL3 ZFP36 PLOD1 EIF2AK2 NLRP3 H2AC21 IL1RAP SPA17 INHBB CDK5R1 DYNLL1 OR52A1 PTPRR TNF MAPK1 CECR2 PGLYRP3 PSMD11 LATS1 NCR1 FOLR1 CASP9 TAPBP ZNF675 ITPR1 NDUFV1 DNAJC19 HNF4A MAST2 CSK YAP1 NR5A1 TGOLN2 TDG PML IL2RB MBIP XPO1 GLRB VAV1 RBM3 PSMF1 RPS6KA4 CXCR4 OR1N1 MCHR1 PRKCH PSME2 NEU1 CXCL3 BMPR1B BRCC3 NME1 PSMD6 MAP2K2 RAC1 PPT1 KCNK5 MSRA CXCL6 PSMC5 CHD2 ATP6V1B1 TAF6 DEFA1 TGFA STAM INTS7 SLC9A1 PTTG1IP OXSR1 NECTIN1 EPHB4 NDUFB7 JAK3 CAV2 PIN4 IL12A DEDD HTR1B MSI1 ALS2

Column: 41598_2018_25357_MOESM4_ESM.xlsx-Pathway_database-Unnamed_106
Caption: we queried the induced DE genes in the MSigDB database32. Nine of the top 1**5**  Supplementary table 5
Genes (364): FOXO4 INS MAOA OR2L8 RPL4 CSNK1A1 MSH2 CYTH2 CASQ2 TCF4 DUSP8 PKLR CFL1 PTPN11 TMSB4Y DBF4 NEK6 FEZ1 KCNN2 SLC6A8 RAMP3 CFLAR POLR2I MGAT2 PPP2CA DEFB1 CDC42 NDUFA1 NOX4 KCNK6 HSD17B6 AP4B1 IL12B GLYAT IL31RA NAPSA CEP290 STK4 DZIP3 ORAI1 PHF5A ATP6V1C1 FCMR SPAG1 CD79A EIF4A2 MXI1 NOD2 SMAD2 UBE2E3 STAM2 MEP1A ETF1 RRM2 MAP4K1 EFNA3 MT2A AURKC GABBR2 INTS8 CSK NDUFAB1 SUGP1 RASSF5 GSPT1 FGFR1 TMPRSS15 TGFB2 CACNA1H KCNMB4 NPC1 PPARGC1A NUP62 DHFR CIAO1 XAB2 RTN4RL2 PPP2R3B CXCL9 UGGT1 COG3 TBX3 WIPF1 SOS1 PSMA5 ARR3 HMMR GREM1 PROK2 EIF5A PSMD12 CUL1 LYPLA1 MYO6 KDR HTR3A AMACR NUP155 TBX5 MDFI MSH6 SPTAN1 NLRP2 LIMA1 PRKCE RAC2 SF3B4 TMED10 TYR GTF2E1 KISS1R BDKRB1 FOXO3 TNP1 HSPA1L GOPC COL11A1 IL1RN MRPS14 SFTPD RAB27A POU1F1 ING4 ST3GAL1 BLM CBFB ELANE EIF3C KIF25 KCNJ15 BMX MED22 SCN4A PITRM1 MYH9 PSMC6 RGS20 UBE3A NF1 CXCR2 NDUFS4 PSMD7 KNG1 PJA1 SYCP2 NCBP1 LEP SLC40A1 GNGT2 PER1 CGRRF1 MAP3K13 NUMA1 TINF2 DST KIF4A TMEM9B NDUFB8 HK2 NDUFV2 RPS14 PPP2R1A SYTL2 TAF9 DHH PRKAR2A SPN JUND FYB1 MLH1 ORM2 ISCU TSSK3 MAP3K11 PTPRJ COL5A3 GNAS NRIP1 BCL10 CRISP3 ERAP1 MAPK8IP3 XCL1 MKNK1 TCOF1 BOLL CTCF CYBB GNB1 TGFB1 FOLR2 MARK4 CD164 CREM CUL2 GPC2 AP3S1 CHST2 RPS6KA5 RGS1 RAB3GAP2 HEY2 LEMD3 PTGIS PPP2R1B ITPR2 CYCS SMC3 SYN3 PRPF6 RPL30 IRF3 PABPC4 PRG3 TRIM27 IL3 NUTF2 RAD1 CXCL2 SDHC MOV10L1 ADGRB1 PSME4 KCNQ2 NECTIN2 PRKCI MAN1B1 MSR1 ME1 SLC26A9 TLR5 F3 SUPT4H1 CD59 TFRC HADHB ZNF473 MAL SLC25A4 PSG11 ELP1 PSMD1 BRPF1 EGR2 HOXA10 PRKCG TRIB3 CYP2J2 GLCE ELAVL2 AZU1 MAFK NME2 RPL7A TRIP6 ELF4 ERP44 CUBN H2AC20 SCN1B RICTOR STARD8 IFNA2 SIX3 PC GHSR STX18 CD55 SPINT1 KIF5B CC2D1A BUB1B TBPL1 PRKCQ FOXN1 DUT CASP6 ATP9A HGF ATP1A2 RBM5 PGLYRP4 VAV1 YES1 NUAK2 PTPRS DAZ1 HSD3B1 USP1 FOXN3 HNRNPAB DYRK1A CXCL5 CBLB FGF3 MTHFR SEC62 UHMK1 SRSF2 FRK EPC1 TKTL1 HCAR2 PMM2 SERP1 DEFB136 RXRA THY1 KCNQ5 THEM4 CTNNB1 MPHOSPH6 SCN9A LCP2 ERBB2 EPOR MDM2 POLRMT MAP2K5 CDK6 NR0B2 TOP2A OSBP OTOF EDA2R DXO ITGA9 CPT2 GABBR1 P2RX1 MMP15 CCND2 F2RL2 CHD3 ERCC4 LTK PIM1 COX5A HTR1D EIF2B1 CBX4 CYP7B1 PPP1R13L NOS2 MED23 NLGN2 INHBA MBP BABAM2 PDF SEMA3F RBM14 DEK ASH1L GCM1 HK1 PKD2L1 LSM10 HPS4 LPAR1 PTGER3 GNG4 OR1N2 HDAC11

Column: 41598_2018_25357_MOESM4_ESM.xlsx-Pathway_database-Unnamed_107
Caption: we queried the induced DE genes in the MSigDB database32. Nine of the top 1**5**  Supplementary table 5
Genes (361): SEC63 CDKN1A TTF2 P2RX3 HRK NUAK2 TESMIN COX5B ITGAD TOP3A P2RX1 MSH3 HAX1 RAD1 SYNRG CRLF1 HTR1E PTPN6 PRKCZ IRAK1 ERCC5 ST3GAL2 TBP COL6A3 TMPRSS3 SLC4A11 ARRB1 BUB3 CIRSR PPARGC1A RANBP2 OPA1 ENAH TSPAN6 CUL3 KCNJ16 MINK1 GTF2E2 MAP1S THAP2 CTLA4 UBE2F SCNN1B RPL32 RHOA HTR3B STAG1 SMAD3 DHFR KCNQ3 CD59 HNRNPD EIF2B2 PEX14 CXCL6 HCAR3 BRSK1 EBI3 YY1 MEFV RPS13 NOS3 GRB2 GIPR INSR NXT1 GLG1 CYTL1 CFLAR TMED2 PJA2 SLC27A1 SPDYA KIF4B EXT1 MED24 F2RL3 F5 CXCR4 SPAG11B IL20 FYN MAP2K1 HSPA2 CYP4F11 MMP16 EDF1 PMPCA COL18A1 MMS19 SCN2A DPY30 LYN CTTN YWHAB FOXP3 NDUFB1 PRKCG RAC3 RPL8 OTOR RGS3 TWIST1 FEZ2 TNNT2 CRAT MRPS22 IRAK3 GEMIN4 ATP1A3 TLR6 NDUFA10 CCKAR APC NOLC1 GNAZ TNF SYDE1 PSG3 HSD3B2 VAV2 XPO6 ERGIC1 PKM PDGFA GTPBP2 BDKRB2 POU2F1 NLGN3 BLZF1 TIPIN NOTCH2 MAVS SLC25A5 HSPA1B TF CYFIP1 KLHL2 MYEF2 RPS6KA6 EXOC5 COX10 CIB1 TNFRSF10B TRIB3 EIF3D GNG5 NUP188 XCR1 DRD1 DEFB4A FOS HAO1 TSC1 ERCC2 SLBP PAIP1 NF1 POLA1 ALYREF SF3B5 LMAN1 HDAC2 MPHOSPH9 UBE4A CHEK1 OR1Q1 CCND3 MSH2 ECHS1 MAP3K8 NDUFV3 NUSAP1 CDK1 SFTPD EIF4B PSMD13 MOB1B CYP39A1 BSND MAP7 INHA GABBR2 RPL31 RGMB UGGT2 ASPH MGAT3 PTGS1 CUL5 TPD52L1 PTPRT CBY1 RPL41 DAZL CEP41 MED23 KAT2A PRPF8 GNPAT TFAP2B STX7 HHEX MYO6 NLRP3 CHD4 PAX8 GPX3 SKP1 ELK1 MPZ GNB2 EMP3 EFNA4 XPA TBX1 DBN1 IL2 GRIA1 NFAM1 SRSF3 PTS RUNX2 KCNK7 MYO9B SCN4B MFN1 TCERG1 SLIT2 IKBKE FGF4 SLC6A9 PROK2 ELF1 CACNB2 GABRB2 KIT TGOLN2 ADGRB2 TCF3 SPRY2 TSSK6 PARP4 JAZF1 PCYT1A MAP4K5 FGFR4 H2BC21 CASR NOP58 CUL2 NUP62 HPGD CD9 LPAR2 CTNNBIP1 LEFTY2 PINK1 BOLL ECE2 KNG1 NAGK TP53 HUNK PDS5B PLS1 BRAF RBM6 PRKAR2B ERBB3 NPC2 PPIH SEC11A LTB PSMD1 SPINT2 SYCP3 MX1 HPRT1 E2F1 FYB1 GRP PSMD8 ATP6V1E1 KCNN3 CYP8B1 RPS6KB2 MCM3AP ITIH1 PSMF1 PSMD10 SLIT1 MAN1C1 CSNK1D FTH1 MDFIC PTPRC OR2M2 KIF2C NR1H2 NECTIN3 IFNA1 AMFR CCL2 RGS11 IL10RB ITPR3 SEMA3G IL4 RLN2 KCNS1 FOXO1 PRKG1 DUSP9 LSM11 ATP9B HPSE PPP5C NDUFB9 RPS15 CCR2 ERCC1 BCL3 PPARGC1B STX4 MAPK1 LEPR PSMC3 MKNK2 SUV39H2 RAD17 CRK NUCLEOLIN NAGPA TP63 SPTB DCTN2 DGCR8 PLAGL1 DAXX AP4M1 PPP2CB JMY MERTK STAB1 RXRB CASP8 INHBB PPP2R2A CD27 CD79A PTGER4 SDHD INTS9 COG7 POLR2J USP11 PSMA6 BAIAP3 MYO18A FOLR3

Column: 41598_2018_25357_MOESM4_ESM.xlsx-Pathway_database-Unnamed_108
Caption: we queried the induced DE genes in the MSigDB database32. Nine of the top 1**5**  Supplementary table 5
Genes (354): CSF3 GNB3 HIC1 GLMN DEFA1 SCN5A HTR1F CSNK1E SMAD4 MYOD1 MDFI KPNA1 PCYT1B F2 CERT1 RXRG IL27 PROX1 ECSIT MAP2K1 CD9 TREH CD14 NR1I2 PSG4 CREBBP GBP2 RBMS1 SEC11C DAXX CCKBR ISG20 PYCR1 DEFB4B PTGS2 MLN CCL2 DIDO1 RPS15A GRK1 TMED10 TFRC IFNA10 EIF2B3 POLR2K ELF2 NNT NUP205 OGDH MYLK BAK1 FRS2 PPP6C CCDC88A GNG7 P2RX4 SPDYC MID1 IL6 BRWD1 ATAD5 CUL4A TCEA1 ST3GAL3 MYH10 MMP17 HS3ST5 SLIT3 NMUR1 SYT13 RBX1 TMPO PLA2G2D PPP2R2B UBE2N MGAT4A SLC8A1 IL12A ERCC2 DCTN3 RPL5 ERCC6 NAE1 COL7A1 TOP1 VAV3 PGF XPO7 MAPK1 KAT2B HPSE2 RPL9 PSMA7 GLP1R SLC25A6 ECM1 SPTBN1 CAVIN1 IRAK1BP1 YWHAZ PAIP2 FTL NMU MYC TBC1D8B E2F2 PRKX PTGFR JMJD1C IGF1R B3GALT6 DSCAML1 SOS1 SH2B1 CASP8AP2 BMP2 AMOT HSP90B1 D2HGDH SLU7 CDK5 RGS12 EGLN1 BRCA1 ELK3 F7 KCNMB1 PPARGC1A RERE CCR6 MED26 KCNQ5 DCT SPAG4 FLT1 DDX11 ATP6V1F MRE11 KIF3B PEX1 HSPA6 UBE2G1 EIF3E IL13 PAFAH1B1 APC2 GTF2F1 PSMA1 SYNE1 EGFR NLGN4X HVCN1 MCTP1 TMX1 ERCC3 TLR7 MSH6 HEBP1 KCNIP3 EFNA5 PTPA PAX2 NDUFC1 SKP2 LCAT GEMIN5 PSMD14 FGF11 CXADR FST TNXB COL3A1 LIF ADGRB3 MAT1A RGS4 BCR NOX4 BRAF USP9X MRPS24 MBD4 INHBA CUL3 EP300 SYN3 TFAP2A TMEM168 KCNS3 NHP2 CHMP1A MFN2 SORBS3 NVL TGFB1 NPM1 SEMA4A DERL1 RORB PLA2G15 MAPT DCBLD2 FFAR1 BTBD1 SH3BP4 HYAL4 HTATIP2 USP13 IRF2 RHOH GRIA2 MED25 MKNK1 PRKCA CHRM1 IPPK URI1 CEP57 ECI2 POLB STAG2 TP73 ZEB1 GNB1 ENPP7 LDLR USH1C CBLN1 ITGAE FOSL1 NCSTN PTEN CD28 KRAS AVP MSH5 PTBP1 RLN3 NANP SELENOS UBE4B UGT1A8 ATP1A4 CTTNBP2NL OR2M3 SCN2B NCKIPSD MAPRE1 PRDM4 TCF4 SLC25A12 LZTS1 OR1S1 HAO2 RAD9A PSMD9 RBAK TSC2 KCNIP2 CCNH CHEK2 OPA1 CYFIP2 PNP NTSR1 RAC1 CITED1 HSP90AA1 EXT2 CYP3A4 CIDEA IRF4 CTSA NECTIN4 CRTC1 PPP2R1A SLC27A4 EIF4E ERBB4 PPARD GABRA1 CUX1 NFKBIA CDKN1B GNAS PTPRU COX11 LTBP4 NDUFB10 FGF5 POLG2 NMBR COX7A1 TRPV4 TXNL4A PSMD10 NAPA TPX2 KCNN4 STAB2 RAD17 H2BC18 PHB1 TWIST2 PAX7 LMAN2L KCNJ2 SLBP GABRR1 PCBD1 MAPK11 GTPBP4 SYCP1 TNFRSF11B UPF1 GPAA1 MNAT1 ERGIC2 CALCA SRC NPM2 PKD2 DRD2 TNFRSF1A NDUFA2 DICER1 XPC SPP2 FOXO3 SYDE2 SLC7A10 RGN IL2RA MTNR1B GTF2E1 DBNL PSMD11 HDAC3 CDH13 ARTN SRSF4 APAF1 HERPUD1 KCNA1 TCF3 TRIM27 CDC42 HABP2 S100A7 HPD LPAR3 BEST1 CXCL9 SCNN1D

Column: 41598_2018_25357_MOESM4_ESM.xlsx-Pathway_database-Unnamed_109
Caption: we queried the induced DE genes in the MSigDB database32. Nine of the top 1**5**  Supplementary table 5
Genes (362): PHF12 IL2RB TSC1 DBI NAB2 CREBBP RPAIN NMUR1 IL17C IGF2R CXCR1 MRPS7 MSH6 PSME1 ELOC CDKN2A HTRA2 GPX4 NCK2 RBFOX2 SCEL TFDP1 HSD17B11 CYP19A1 LCK IDO1 GABRR2 TARBP2 HS3ST6 EGR1 IL7 PTPRZ1 NEK11 NUP210 SRSF5 CEP63 COL9A1 OXTR MAGOH MPG FARS2 CD33 DKC1 MCF2 AMPH NUP205 TAGAP MSH4 NCF4 RPS14 HRH3 TNF CCR1 NDUFA3 MYH9 ECSIT GRK4 PSMD12 SPAG6 CTF1 DEFA1 ESR2 NRCAM P2RX7 RXFP1 NAPG SLC25A13 PSMA2 NMUR2 BRSK1 FGF12 BCS1L MTRR NDE1 STUB1 RPL34 MGAT4B GLYCTK CRLS1 PRNP DHCR24 ZAP70 PSMA8 CSNK1G2 KLF10 SMARCA1 PPP2R2C CUL5 LMNB1 SMAD3 TMEM187 F2R PAIP2B KIF1B AVPR2 E2F3 OPA1 GOLGA1 PAM TFAP2B UGT8 MAPT PSG5 TGFB2 RASGRP1 LDLRAP1 B4GALT1 MDFIC CCNH CIAPIN1 DDB1 APBA1 HSP90AB1 POLR2L MED26 APH1A ZFYVE16 NDUFC2 PPT1 POU3F2 OR1S2 TRIAP1 L1CAM CHEK2 F8 KCNIP3 BFAR LYN OLA1 RGS14 CDK5R1 USP14 FLT3 TGOLN2 MKNK2 LIFR ROCK1 PRLR FGF6 CDH13 DDAH2 INO80 CIAO1 ITGB2 CCL23 PSPH ASAH2 PAX3 HSPA8 SNAP23 KCNA10 SPACA3 FUT1 ITPR1 CCL2 PAX7 ATP1B1 PSMD11 PEA15 QDPR H3C15 USP9Y LPAR4 CIDEB IFNL1 GNG10 ERBB2 ELL3 IRAK2 NR6A1 RHOA SCN7A DIRAS3 PLA2G2E GTF2E2 GABPB2 PRKCD SYT1 EFNB1 RBMS2 DERL2 MYCBPAP RPL8 THRAP3 COX15 NPM1 MYB GABRA2 RAC1 UBE2V1 FXN RSF1 SYTL1 SPP1 SNU13 CXCL16 DTNBP1 PPARGC1B PPOX ERCC3 YWHAB CITED2 SMC1A UBA52 MS4A2 CWC15 UBR3 ELF3 PPP2R1B STAG3 KCNMB2 SEMA4B IRS2 IL20 PTPN1 CD2 SLC35D1 ATP6V1H XCL1 JMY HIF1A INHBB ERN1 PNPT1 RGS5 BARD1 PROP1 TNKS HBEGF THEM4 SLN ST3GAL6 EREG UBE2G2 CALML5 MOBP HTT MCTP2 SCN4A GNB2 CUL4A NOD2 RHAG KPNA2 TSG101 PTGIR ATF6 ITGAL MAP2K3 DAO PCYT2 PEX6 PSMD2 MAPK14 PKD2L1 SERPINE1 TOP2A CBY1 NUMA1 SYNE2 SLC7A11 MGLL IFNA13 OR2M4 NDUFS1 EHMT1 CYP3A5 SLC27A6 MFN2 IRF7 FOXO4 TNFSF10 DEDD2 RRN3 WASF2 HDAC4 HTR2A EDN2 MAPK12 CHRM3 U2AF1 CTSB NLRP1 EIF2B4 GEMIN6 SLC6A3 TWIST1 PRKACB BSN MMP2 PHB1 SH2B2 ERGIC3 BRCA1 RFC2 RAC2 YBX3 PTCH1 BAK1 GEM HDC SYCP3 DRD3 KHDRBS1 SLC2A1 FFAR2 XRCC1 OGDH PRF1 NDUFB2 EIF4EBP1 CBL NF1 VHL CDA HS2ST1 TLR8 GNG8 SMG6 BMP4 GLP2R MAPK10 IVNS1ABP TREX2 TFRC DEFB1 CD14 PYGB RAD21 EPGN VCP SCNN1G DHX58 TRIP6 MED30 MAT2A EIF3F RAE1 C1QA SSTR1 PXN SEC31A NEDD8 DAG1 GRIA3 FOXN1 RPLP0 COX7A2L ECM2 BUB1 CGA KCNQ1 COL4A3 RAF1 ZFPM2 GTF2F2 KIF3C NFS1 SPTBN2 TMED2 HMGCR KCNJ3

Column: 41598_2018_25357_MOESM4_ESM.xlsx-Pathway_database-Unnamed_110
Caption: we queried the induced DE genes in the MSigDB database32. Nine of the top 1**5**  Supplementary table 5
Genes (358): TGOLN2 ITLN1 PYGM FOXP3 NDUFB3 FST NOD2 INS EVL ZNF146 KLF7 BLMH GMFB LPAR6 FAF1 RXFP2 DVL2 TTN NEK2 PDHA1 MC4R ELP2 GTF2F1 PMF1 SHROOM2 PPP2R5A CDC42EP1 TYMP ERN2 KNTC1 CUL5 COX7B SNAPC1 H3C14 EIF3G NLGN1 PRKCI KIF4A NARS1 EDDM3A MDM2 SLC25A14 PRKRA LALBA IL2RG IL3 GNGT1 RAPGEF1 PPT2 KCNJ4 DES DNM1 TTK STAB2 HGD APC XCR1 RASGRP3 TRAPPC4 RUNX1 PRTN3 RGS6 NPLOC4 SSTR2 RICTOR CCR10 CCN2 KATNA1 SMC1B CYP2A6 CLASP1 PBRM1 DAPK1 PROX1 ITGB1BP1 HTR2B NDUFS1 OXA1L CTSC RAB11FIP5 CCDC88A FGF13 FGF7 RASA1 STK38L MFN2 AMT PKD2 FLT4 ETV1 CXCR2 PEMT RELB BMP6 CDKN1C PSMB1 NEDD9 HACL1 RPS15 PXN CHRM4 JUNB RAC3 RPLP1 MRE11 CYP46A1 MOV10L1 ITGAM GATB EIF2AK1 UBB ROCK1 VPS4B MAPRE1 CROT TWIST2 CD160 TFAP4 TLR9 NUP62 ISG20 NCOA6 MMP20 TP63 ERVW-1 MINPP1 LAMA1 MARK1 PTCH2 CCNK GAD1 CD40LG EDNRA CSK CIB1 MPL ICA1 GABRA3 VPS72 PPP2R2D NUSAP1 SLC7A2 UMPS USP15 GNG11 JAZF1 PRKCG TOP2A EFNB2 PSMD13 LPAR2 CDK5 SH2B3 KCNA2 KLF11 MSH5 TGFB1 RARS1 ERP29 SNCA TOP2B MIPEP MED27 INHA IL18RAP SKI SNRNP200 PRMT5 TNP1 DMAP1 PLA2G7 ESR2 STIM1 F9 POM121 PRKCE BAMBI SERP1 IFNA14 NFKBIE CC2D1A SYTL2 CHRM1 DEFB1 E2F4 VAPA RPGR BRSK2 SNAPIN DDX54 BUB1B EIF4G1 OXSR1 DNA2 U2AF2 GOLGA2 PSMD3 TMEM168 F2RL2 GALR2 CSNK1G3 DERL3 IKBKE KCNMB3 DEFB103A GLRA1 HSD17B14 SCN4B DDX25 VCX CDKN2C DIABLO CD24 UBE2H SEMA4C PTPRF RHCG NFS1 FPR2 MYO3A PAX6 MOAP1 RGS16 TNFRSF1A SRSF6 SPAG9 CCL3L3 RPL9 COL4A4 IL22RA2 BRSK1 SCN9A ZFYVE9 NOL3 GEMIN7 KCNQ2 PSMD12 EHF SLC2A2 PSG6 NRXN1 ERBB2 RSU1 MUTYH TK2 YWHAB OR2A1 GATA1 PLCE1 TIAM1 PHF21A CXXC1 SYTL4 SMOX KIF5A RAF1 GNB3 HDGF ATP1B3 C1QB PLN SPTBN4 LRIT1 MC1R DDX11 CD27 COXFA4 UBE2A HS3ST1 MGAT4C RBMY1A1 KPNA3 GRIA4 BARD1 ELF4 NMUR2 MAPK3 SMNDC1 PSMA3 HDAC5 GPI ASGR2 BAX P2RX1 TLR3 ATP7A PSME2 CYCS IFI16 POLA1 MX1 SNAP29 COL9A2 HSPB1 ERCC4 FARSB PEA15 HSD17B3 RPL6 IL12A PGK1 XRCC4 CANX WEE1 HMOX1 NFE2 MAP2K6 IRF8 CIRBP BTG1 CTCF APH1B BMPR2 NF1 NUP214 TMED10 TAOK3 FUT3 MSN RPL32 GRK5 MDH1 ROCK2 PIK3R2 TNFAIP8 TERF1 FFAR3 MAT2B SECTM1 CIAPIN1 RFC3 TAF6L UBR5 GTF2I DDO DRD5 EIF2B5 TRIB3 SRC OR2M5 ATP12A NECAP2 CIDEA CCM2 SBF1 CFTR COX18 MAPK13 HRH4 RANBP2 SLC28A1 RAD23A CETN1 SUN2 NRG1 ITPR2 MED4 HIRA

Column: 41598_2018_25357_MOESM4_ESM.xlsx-Pathway_database-Unnamed_111
Caption: we queried the induced DE genes in the MSigDB database32. Nine of the top 1**5**  Supplementary table 5
Genes (353): RHOB RAD23B GRIK1 ZBTB16 PEDS1-UBE2V1 ETNK1 STAT1 RGS2 MAPT FST TMED2 DNM2 GNGT2 CDK5R1 NQO1 FUT4 CXCR4 PSMA4 H3C13 HSF2BP GATA4 FGF14 MBD2 NOS1AP VEGFA SMC3 MAPK14 KAT5 MCHR1 UBE2B CHRM2 SRSF7 NUP42 EIF2AK3 PRLHR VCX3A OLR1 MDM4 SNAPC2 HPX BMPR1A FNTA S1PR3 C7 DMBX1 COXFA4L2 MYO6 RAMP1 COX4I1 IRAG2 TFDP1 SSTR3 TYMS DARS1 IFNA16 MSH2 SKIL EDNRB REL RPL11 REPS2 VOPP1 GPR183 DECR1 RAF1 NRIP1 KIF5A MRE11 HTR1A PLP2 SIPA1 ITGAV SARS2 CCR2 PTHLH MAP2K7 SYCP1 NCOR1 ERCC5 FGF8 JAZF1 DSN1 SULT1A1 PSMA1 MYC DEFB118 MGAT5 CDC42EP2 PXK MARK4 VHL E2F7 HMGA1 MYH10 KATNB1 MIB2 EIF4H NUP35 CDKN2B MC2R HSD17B2 PSMB10 CTNNBIP1 TEP1 CCNA2 ASIP NPHP3 TSC2 DFFA TIAM2 SLC7A4 E2F5 FRK PCBP4 REST BCL2 DAD1 USP16 GLRA2 NLRC4 IMMT CCKBR BUB3 PPP1R12B GNG10 GOLGA3 SSR1 PCDH15 COLQ ERP44 FLNA NRXN2 CLDN3 IL3 NFKBIL1 CSNK2A1 RFC4 CYP2C19 CYP4A11 BUB1B HPD ME1 ELF5 KCNA3 PSMD14 MMP23B CXCR3 ROCK2 PAM PAK1 SCNN1A IRF2 RPLP0 ITPR3 TP53 NCF1 TLR6 KAT2A NDUFB4 DERL1 THRAP3 ZNF185 HS3ST2 ETFA ATP1B4 DGCR8 PSAP IKBKB TMED10 LAMB1 PC KCNQ3 SNX1 EIF3H UPF3B WRNIP1 OR2M7 CETN3 NEK2 MXI1 IFNL1 PTK2B CSNK1A1 PSMD13 EDN1 NLGN1 MED29 SEMA4D GNG3 UFD1 PIAS4 PRDX5 CD27 SNAP25 TESC KCNMB4 CP UBE2I SCT BMP1 SLC25A27 COX8A FUBP1 TF CCL2 DEFB103A ATP1A1 XRCC5 CIRSR RPS15A OR2A12 CD164 SNRNP40 GIT2 KPNB1 NOVA1 UBE2A INHBA CIB1 PTEN RYR1 DIRAS3 TTN SYNJ1 NOX1 NOL4 TENM1 PDHB LPAR3 PPIA RBM5 KPNA4 ELP3 GAD2 RXRA PIK3R2 NDUFS2 IL31RA EID1 LARGE1 GAGE1 BAX SIRPA SNTG2 SLC4A11 CLCF1 PRG3 DCTN1 EREG APEX1 BPI RPS27A SLC28A2 PRPF6 CD180 LATS1 IL1A GMFG HDAC6 SNCAIP PYGB TMEM187 SHC1 UST IL12B YWHAE HSD17B6 ATP7B PGK2 NPY PARP1 BRSK2 POLA2 SDHA CTRL TYR EFNB3 RAB11FIP5 GRK6 HTR3B NPHP1 SLIT2 KLF12 RGS9 UPP1 PRKCG F2RL3 CYCS P2RX2 TJP1 CHRM5 EZR STON1 PIM1 FPR1 CIDEA CDKN2D PRKCA KLK8 APLNR NEK4 SPAM1 DEFB4A CD28 BTK TPD52L1 MAPK8 POU2AF1 PSME4 FCER1G CSNK1G2 ANK3 TOP1 GABRA4 HADHB ILK MED6 IFNA2 SNRNP200 CD74 LTB4R PSG7 ETV5 TPD52 ECPAS STIM2 ETV7 MTCH1 CTSD COMP MCCC1 PPP2R5B VIL1 CAPN3 DHRS2 SCN5A PURA PRKACA RAET1E TNFRSF10D PGS1 PSMD4 RPLP2 GTF2F2 TERF2 GCK RPS16 SRCIN1 MUC2 ELOB KCNJ5 CCNO GTF3C4

Column: 41598_2018_25357_MOESM4_ESM.xlsx-Pathway_database-Unnamed_112
Caption: we queried the induced DE genes in the MSigDB database32. Nine of the top 1**5**  Supplementary table 5
Genes (356): MDM2 CSTA PSMA2 CYBRD1 ETFB IQCB1 DEGS1 IL3 NSD1 CYP4F2 C8A RPL34 HTR4 APOM CNMD S1PR4 XRCC5 SLC25A3 SSTR4 OR2S2 PTAFR TIMM50 MCCC2 CYP2C9 ZNF22 SYCP2 HMGB2 NUP37 NDUFB5 DAXX PBRM1 PPP2R5C FGF17 HCFC1 STK38L LAMC1 PRLR NIN SNAPC3 FGF9 TFRC CCL14 IKBKG GNG11 RHAG DYNC1H1 HS3ST3A1 RPLP1 IL20 NPBWR1 CIDEB BCL2L1 NOTCH4 CHRM3 EID2 RAET1G DEFB127 NCSTN CD19 PSMF1 IFNB1 SULT1A2 VPS72 ELOA TRADD CRABP2 BMP4 PIM1 EXOSC10 GNGT1 TNFRSF1A GRK1 MNAT1 NCOR2 SRSF8 NMB CCNT1 GAGE8 EXOC5 TRPC1 SNRNP70 SCN7A ME1 IL4 PTGDR2 MAST2 DOCK2 SCNN1D NOX5 FPR2 POLD1 DIAPH2 NAE1 DCTN2 CSNK1D EGF ETS1 H4C14 KIF5B PAK2 DUSP3 P2RX3 CARTPT SLC28A3 RBPMS GATA6 FOXP3 PROC EIF3I CDA BTK NPC2 PTP4A2 EEA1 XCL1 EFEMP1 TFEC THY1 DAP PAPPA2 SDHB RABGAP1 CDK6 DGKD CCN2 TSPYL2 PSMD5 ERCC6L XRCC6 VCAN ELP4 NRBP1 NDUFA5 VCX3B MTMR14 OPRM1 HSPA1B SNRNP25 EIF2AK4 PDHX MAP3K10 EIF5 MSH6 YBX1 PPARGC1A TMX1 CEP57 CD38 BBS4 EDN2 GAL3ST1 SIRPB1 FABP4 STAT3 YWHAG RAMP2 RYR2 MCHR1 PSMD2 RELA SPCS1 PIF1 KCNN2 IL3RA PML IRF7 NPHS1 CCR1 COX4I2 ERCC6 TRAPPC4 ATF6 TRAF3 PRKACB PPT1 TP63 SLC30A5 RFC5 SSR2 WLS GABPB2 UPP2 LATS1 KLF7 FGA TERF2 PSAPL1 PYGL RBM8A PHB1 OPTN RIMS1 KAT6A EYA1 PRKCB UBE2J1 UHRF2 CXCR4 NLGN1 MED7 TMEM168 SNX2 SEMA4F ELK1 RAX ITGAX UBE2N CHEK1 PSG8 KCNQ5 KCNA1 NPY1R CEBPG ANKFY1 ZBTB32 CREBBP RFX3 BCAM KCNJ6 TH KRT7 PHOSPHO1 TPD52L1 RUVBL1 UBA52 UBE2B SOX3 WASF1 ATP1A4 INSR GRIA1 BUD31 RAD51 BTRC DNMT1 MYO9B PSMG4 PDS5B LTB4R2 TLR7 GRIK2 SHC2 MAGT1 MTNR1A PTEN MYH9 KCNA4 GLRA3 MAST1 OAZ1 GLIS2 NEK6 PTK2B FXN GRK7 FGFR1 IFNA17 KAT2B TOP2A GTF2I MAPK3 CIDEA RPS10 MAPK9 PSMB2 BMPR1B MEN1 APH1A CD276 NDUFS3 SCLY RNH1 IPO5 CCR3 PSMD14 STAG1 RGMB COPA RPL7 RPS17 TPD52 GCLC CTNS SPANXA1 NOL6 MED30 CCL4 THBS1 HPGD STON2 MIER1 PDC KPNA5 HSPA2 SLC7A5 CTSF MYBPC1 OSM MLEC HTR1B ATXN1 PSMA5 TRIO CLN6 RHOT1 CX3CL1 DFFB CHRNA10 RARS1 MYO16 DIRAS3 LATS2 OR2A14 GABRB2 EIF2B2 RTP3 URI1 RPL35 TNFRSF18 USP2 RGS20 MC3R TERF2IP CD24 RAD50 DNAJB6 CXCR6 LPAR3 HSD3B1 DAD1 SCTR HAO1 CITED1 TRAPPC10 OPRL1 HTRA1 PXN GOLGA4 BSND UBE2C FNTB MSH3 CDC42EP4 HDAC7 ETV6 KIF20B ATP2A2 IL1RAP KIF1B SCAP MMP24 SMAD2 GALR2 CUX1 NRXN3 VPS45

Column: 41598_2018_25357_MOESM4_ESM.xlsx-Pathway_database-Unnamed_113
Caption: we queried the induced DE genes in the MSigDB database32. Nine of the top 1**5**  Supplementary table 5
Genes (352): CORIN RPLP2 TPTE ITGB1 ENG CHRM1 KPNA6 HAO2 SYCP3 GOLGA5 CD27 GALR3 FGFR4 EIF2AK1 EIF3J KCNJ9 FABP3 CCR2 MID1 DAP HSD3B7 GPR65 PSG1 IL1A IFNA2 GAL3ST4 PARD3 FOXP3 CXXC1 PHB2 WASF2 C1QA SNX3 SEMA4G KLK8 KCNA5 SNRNP40 NPFF P2RX4 SLC7A6 TPD52L1 ATP1B1 MAP3K11 CYP39A1 LATS1 SMURF1 XYLT1 CTSA PSMD6 ATP2B1 CDSN HTR5A NUP43 MMP28 TP73 TGOLN2 EIF5A IL31RA SMAD3 HYAL1 PDIA3 GCM2 CTSH MTERF1 DUSP4 APH1B IL5 MEP1B RAF1 UBE2V1 KIF20B ORAI1 IL27 FGFR1 RPL35A TXK CXCL1 BMX DHCR24 NFATC4 VAV1 GRIK3 PDE6A NF1 RPL11 ATF6B RING1 APP SPCS2 LETM1 PDK1 TAOK2 NPY2R TERF2IP KATNBL1 ZDHHC13 RAC1 KLF9 DGAT2 SDHC CHMP1A RNGTT MT2A GATAD2A UBE2J2 HYAL4 H4C15 FARP2 MRI1 SDS CCM2 NPHS2 DEFB4A RPS18 POLD2 TRPC3 GLRB MFN2 MGAM NBN CYP4F3 PSMA3 CYSLTR1 MAPK7 GNG3 SCARB2 TMEM187 CDC123 F2 MTRR USP4 FYB1 SRSF9 GATA1 OAZ2 IGFBP3 CCR4 OSMR PTP4A3 UBE2C MAN1B1 PRKN FLVCR1 HSD3B2 PYGM CENPF STAG2 MALL KPNA2 LPAR1 SNRPA COX5A SMAD2 STAT5A CUL5 NDUFB6 NPBWR2 HDAC8 WEE1 SNAPC4 CITED2 GNL3 HASPIN RHCG VWF HTR1D XCL2 SCNN1G PRDX2 TOP2B PPP2R5D DKK1 GTF3C4 MCHR1 DYNC1I2 CCND1 CIDEC CDC42EP5 EFEMP2 MTMR2 EYA2 UPF2 PSMA6 C2 SAA1 PPARGC1B FDX1 NPM1 DBP ELAVL2 STAP1 GATA3 GAK RPS6KB2 HNF1A TIMP1 OPTN SLC30A7 SULT1A3 CHRNA7 RGS3 TAAR1 IPPK PRKACG TRAF3IP2 KIF5C XRCC2 HTATSF1 TRAF6 DPH3 SHC3 CHRM5 CIDEB RHOT2 TREX1 RYR3 GSK3A ROBO4 ZBTB16 PACSIN3 SOX8 RACGAP1 FGB WFDC2 EPHA5 PSG9 PEX1 HFE UBTF PROK2 SENP2 PI4K2A ORC2 PPT1 MSH4 DLG1 MYO3A GABRE FGF19 DNMT3A SCN9A RBMX CLOCK CD200R1 CXCR5 CD28 SIRPG IRF8 RFC1 BCAS2 TEX12 NOP14 SYNPO MET USE1 NLRC4 CSNK1E ELL IPO7 DAP3 KCNA10 RPL7A ZEB1 PSMB3 DIS3 SLC25A4 CCNT2 RAD51 BMPR1A TNFRSF6B FPR3 ERRFI1 GRIA2 ZBTB32 BTRC GSPT1 PIN1 IL20 MED8 RAET1L TLR8 ROR1 MOGS YWHAH PSMD3 COP1 RAMP3 OR2A2 MC4R POU2F1 MYBPC2 NELFCD MAD2L1 N4BP2 ERCC8 TRPC1 TGFB1I1 LIMK1 MUL1 YWHAB RTP4 PRKCD PSMD2 PIM1 TYR RELA CTBP1 PTX3 CASP14 KAT6A CRNN BCL3 OR2T1 KCNS1 LAX1 RTKN KCNN3 BCAP31 SSTR5 TP53 EIF2B4 EDN3 KAT6B FBXO5 MYO6 CRX EVX1 RICTOR DGKK CACNA1B AVP P2RY2 OCLN BST2 NDUFS4 CD3G NIM1K DCTN3 ANKRA2 MED31 METAP1 PCBP4 XRCC6 UBA1 HS3ST3B1 NDUFA6 MAL SPATA4 EGFR SLC29A1 PTN OSM

Column: 41598_2018_25357_MOESM4_ESM.xlsx-Pathway_database-Unnamed_114
Caption: we queried the induced DE genes in the MSigDB database32. Nine of the top 1**5**  Supplementary table 5
Genes (347): SYF2 PSMA4 RPS10 ZW10 ZBTB32 GATA2 DHCR7 NMUR2 IL6 CD207 HMGA1 XRN2 IFNA21 HS3ST4 MCHR2 CTSK PKMYT1 DHCR24 KRT18 CIDEC NCBP1 DGKE UBE2D1 HACD1 MYBPC3 TACR1 RUNDC3A PDCD1 NR6A1 AQP1 IL1B PDK2 SMAD3 CFL1 ZBTB14 BMPR1B NPPB MAPK1 CYP4F8 VAV3 C2 TRAF5 EPGN KCNN4 DAP3 TAAR2 GCH1 VASP CCR3 MYD88 DKC1 GTPBP2 RPS6KA5 CSNK1G2 UBA52 BCL10 STAT5B TRAPPC4 STRADA USP5 RAD51B RYR1 YIPF1 HDLBP NAGPA PA2G4 MTAP FGFR2 PAWR MYL10 VAMP3 DMBT1 PPP2R5E GTPBP1 PDCD4 ME1 PIAS1 EIF2B5 ANKRD13C FTH1 EIF5A2 PCNP MAN1C1 GNRHR P2RX1 SHC1 SFRP1 SMAD4 PSMD4 TERT GRIA3 LPAR2 RALA CD1D NCAPH ELL2 PRKAR1A IRAK1 TEX15 PEX6 MTRR TAGLN3 DBR1 CTDP1 GABARAP UBA7 PMPCA SDHD SGK1 MEX3B RNGTT DLGAP5 TPR POU4F2 YWHAQ COX5B RAE1 UBE2V2 P2RY4 ELF1 NPFF NOCT PI4K2B TRERF1 TMED10 H2AC25 CASQ2 P2RX5 CXCL2 CACNA1C YARS1 LIMK2 JAZF1 KCNS3 CSDE1 MX1 F10 ELF3 BTK NDUFS5 KIF1B CLCF1 EDNRA RAC1 SPO11 HCFC1 POLD3 RSF1 PDIA4 KAT8 BCL6 IL5RA FGF2 ZDHHC17 PRKCZ CUBN BNIP3 SNAI2 FGG TRIM24 KCNA2 EXO1 TTN HDAC9 WASF3 RPL13 NLK CCR5 NOP56 KCNA6 FGFR4 SNRPA1 BCKDHA EFNA5 ENO1 SKAP2 AVPR2 SCG5 FURIN PSIP1 UTP4 TRPC4 MC5R MAD2L2 HNF1B CD28 OR2T10 SLC7A8 DYNLL1 GCM1 TP63 CD38 EXOSC1 CYP3A4 GNGT1 RPS11 MSH5 ATM GATA4 SDHA TRPC4AP GRIK4 RANBP9 EPHA8 SPCS3 FABP6 TSG101 DLL1 GABRG2 NUP50 CORT LGALS1 NCOA6 CCND2 GSK3B DAXX NDUFA7 APOA1 CYB5A SYNE1 EIF4A2 SLC29A2 RFC2 CYTH3 PDE6B SHC4 NUDT21 SNAPC5 DRD5 NEDD4 FES PDS5B UTP18 UBE2K MRAS CNBP TRPC3 TESMIN AOPEP HTR6 IFNL1 FLT1 CLASP1 EIF2AK1 TNNC1 PARD6A SPR PTGDS RHOA HSP90B1 GHRL GOLIM4 FEN1 TIMP2 PSMA7 CXCR6 RFX1 NDUFB7 RGS4 TERF2 GALK1 FDXR MTMR3 PINK1 DUSP6 IDH1 CD40LG USE1 P4HB FSHB PSMD3 C1QB TNFSF18 LITAF TFDP1 NLRC4 LMO4 PTPRC COXFA4L3 VPS45 PSMB4 PRDX2 SNRNP48 MYO6 PSG11 KIFAP3 CIAO1 HTR1E KPNB1 CDX1 ITGB2 SLC25A15 SNX4 SLC30A5 NFE2 PQBP1 SEMA5A IDO1 RBM14 RPS27A NSMAF DNMT3B PRKCE NUDT4 ATP1B3 LIMD1 MAP3K12 RPL36 ATP2B3 IL5 CRP RORB DAPK1 OR2A25 SCN11A F2R IKBIP PSMD7 MID1IP1 RPS16 MMP3 CDH23 MEN1 CDC42 MED4 LIMA1 CHRM2 SCNN1B SGSH PACSIN3 MPI TNF DCTN4 IDE SULT1A4 MAPK8 GOLGB1 MIOX NLRP12 CNR1 RNMT EYA3 SNAP25 PTGFR NCF1 RAF1 KAT6B
